Paper: PMC10185550 (part 2 of 2)
Gene lists read by software from the paper's tables and supplementary files (Rummagene). Names were converted to human gene symbols, whatever the organism studied; row order is not kept.

Column: 41467_2023_38093_MOESM8_ESM.xlsx-xCell-FDX1
Caption: at gene and protein levels, including macrophages, T cells, and B cells (Supplementary Fig. **4**)  Supplementary data 4
Genes (14): ABCD1, ALCAM, ALK, ANXA11, ATP6V0A1, ATP6V0C, ATP6V1A, ATP6V1E1, CCL8, CYP19A1, GPD1, HEXA, MSR1, TSPO

Column: 41467_2023_38093_MOESM8_ESM.xlsx-xCell-CCL22
Caption: at gene and protein levels, including macrophages, T cells, and B cells (Supplementary Fig. **4**)  Supplementary data 4
Genes (18): ABCD1, AQP8, ARSB, ATOX1, ATP6V0C, ATP6V1A, ATP6V1C1, BPI, C1QA, C3AR1, CCL22, CD63, CHIT1, FDX1, GUCA1A, HEXB, NPR1, TSPO

Column: 41467_2023_38093_MOESM8_ESM.xlsx-xCell-CD163
Caption: at gene and protein levels, including macrophages, T cells, and B cells (Supplementary Fig. **4**)  Supplementary data 4
Genes (18): ANXA2, ATOX1, ATP2A2, ATP6V0A1, ATP6V0C, ATP6V1C1, C1QA, CD163, CD52, CD63, CD9, CHIT1, CLCN7, DAGLA, HK3, HS3ST2, KCNJ1, UCP3

Column: 41467_2023_38093_MOESM8_ESM.xlsx-xCell-SCAMP2
Caption: at gene and protein levels, including macrophages, T cells, and B cells (Supplementary Fig. **4**)  Supplementary data 4
Genes (16): ADAMDEC1, ATP6V1A, ATP6V1C1, ATP6V1E1, BPI, C1QB, CALR, CD48, CD63, CETN2, CYP19A1, ELK1, FKBP15, HS3ST2, MSR1, TPP1

Column: 41467_2023_38093_MOESM8_ESM.xlsx-xCell-ADAMDEC1
Caption: at gene and protein levels, including macrophages, T cells, and B cells (Supplementary Fig. **4**)  Supplementary data 4
Genes (18): ATP6V0A1, ATP6V0C, BLVRA, C1QA, C3AR1, CCL22, CCR1, CD63, CETN2, CHIT1, CLCN7, FH, HK3, MYO15A, PDE1B, SLC31A1, SLC66A1, TREM2

Column: 41467_2023_38093_MOESM8_ESM.xlsx-xCell-ARL8B
Caption: at gene and protein levels, including macrophages, T cells, and B cells (Supplementary Fig. **4**)  Supplementary data 4
Genes (17): ATP6V1E1, C1QA, C1QB, CCR1, CLCN7, COX5B, CYBB, DAGLA, FGR, FLT1, HAMP, KCNJ1, SLC31A1, SLC6A12, TMEM70, TSPO, UCP3

Column: 41467_2023_38093_MOESM8_ESM.xlsx-xCell-HAMP
Caption: at gene and protein levels, including macrophages, T cells, and B cells (Supplementary Fig. **4**)  Supplementary data 4
Genes (19): ATP6V0A1, C3AR1, CAMP, CCR1, CD48, CD63, CD84, COX5B, CRYBB1, CSF1, CYC1, CYP19A1, GLB1, GPD1, HS3ST2, KCNMB1, SLC31A1, SLC38A7, TPP1

Column: 41467_2023_38093_MOESM8_ESM.xlsx-xCell-Unnamed_12
Caption: at gene and protein levels, including macrophages, T cells, and B cells (Supplementary Fig. **4**)  Supplementary data 4
Genes (16): BPI, CANX, CCR1, CD63, CHIT1, COX15, COX5B, COX8A, CXCL9, CYBB, CYP19A1, DAGLA, FDX1, HADHB, NCKAP1L, SDS

Column: 41467_2023_38093_MOESM8_ESM.xlsx-xCell-Unnamed_13
Caption: at gene and protein levels, including macrophages, T cells, and B cells (Supplementary Fig. **4**)  Supplementary data 4
Genes (17): CD63, CD80, CLCN7, CMKLR1, COX15, CRYBB1, CYBB, CYP19A1, DLAT, FCER1G, HEXA, HEXB, MMP8, MS4A4A, NCKAP1L, TSPO, VSIG4

Column: 41467_2023_38093_MOESM8_ESM.xlsx-xCell-Unnamed_14
Caption: at gene and protein levels, including macrophages, T cells, and B cells (Supplementary Fig. **4**)  Supplementary data 4
Genes (14): CD63, CD81, CLEC5A, CYBB, DBI, FCER1G, FDX1, HEXA, HK3, KCNJ1, MSR1, SLC31A1, TPP1, TREM2

Column: 41467_2023_38093_MOESM8_ESM.xlsx-xCell-Unnamed_15
Caption: at gene and protein levels, including macrophages, T cells, and B cells (Supplementary Fig. **4**)  Supplementary data 4
Genes (17): ADAMDEC1, CCL1, CHIT1, CLCN7, CLTC, COX5B, CSF1, DBI, DNASE2B, ECHS1, FCER1G, FGR, FOLR2, GP1BA, HEXB, KCNJ1, LAMP1

Column: 41467_2023_38093_MOESM8_ESM.xlsx-xCell-Unnamed_16
Caption: at gene and protein levels, including macrophages, T cells, and B cells (Supplementary Fig. **4**)  Supplementary data 4
Genes (17): CCL7, CCR1, CLCN7, CMKLR1, COX7B, CSF1R, ECHS1, FDX1, FPR3, GPD1, HAMP, HK3, IFNAR1, M6PR, MMP19, MYOZ1, TPP1

Column: 41467_2023_38093_MOESM8_ESM.xlsx-xCell-Unnamed_17
Caption: at gene and protein levels, including macrophages, T cells, and B cells (Supplementary Fig. **4**)  Supplementary data 4
Genes (15): CCL22, CMKLR1, COX8A, CYBB, DNASE2B, FDX1, FOLR2, FTL, HEXB, IFNAR1, ITGAX, KCNJ5, MSR1, SLC31A1, TPP1

Column: 41467_2023_38093_MOESM8_ESM.xlsx-xCell-Unnamed_18
Caption: at gene and protein levels, including macrophages, T cells, and B cells (Supplementary Fig. **4**)  Supplementary data 4
Genes (16): CRYBB1, CSF1, CYC1, FDX1, FPR3, GRB2, HEXA, IL10, KCNJ1, LAIR1, MYO9B, MYOZ1, NDUFB1, SLC1A2, SLC31A1, SLC6A12

Column: 41467_2023_38093_MOESM8_ESM.xlsx-xCell-Unnamed_19
Caption: at gene and protein levels, including macrophages, T cells, and B cells (Supplementary Fig. **4**)  Supplementary data 4
Genes (15): CD164, COX5B, CSF1R, CYBA, CYP19A1, FGR, FTL, HADHB, HEXB, KCNJ5, KCNMB1, LAMP1, NPR1, P2RX7, SLC6A12

Column: 41467_2023_38093_MOESM8_ESM.xlsx-xCell-Unnamed_20
Caption: at gene and protein levels, including macrophages, T cells, and B cells (Supplementary Fig. **4**)  Supplementary data 4
Genes (14): CD84, CSF1, CXCL9, CYBB, FANCE, FCER1G, FTL, HCCS, HEXA, KCNJ5, KIFC3, MGST3, PDE1B, SDCBP

Column: 41467_2023_38093_MOESM8_ESM.xlsx-xCell-Unnamed_21
Caption: at gene and protein levels, including macrophages, T cells, and B cells (Supplementary Fig. **4**)  Supplementary data 4
Genes (15): CD163, CYBB, CYC1, FCER1G, FDX1, GLB1, HEXA, HEXB, LAIR1, LONP1, MARCO, MMP8, MSR1, MT2A, PEX19

Column: 41467_2023_38093_MOESM8_ESM.xlsx-xCell-Unnamed_22
Caption: at gene and protein levels, including macrophages, T cells, and B cells (Supplementary Fig. **4**)  Supplementary data 4
Genes (15): ATP6AP2, ATP6V0D1, CYP19A1, FDX1, FOLR2, HADHB, HEXB, HK3, KCNJ5, M6PR, MMP19, MYBPH, NDUFA8, S100A6, SDS

Column: 41467_2023_38093_MOESM8_ESM.xlsx-xCell-Unnamed_23
Caption: at gene and protein levels, including macrophages, T cells, and B cells (Supplementary Fig. **4**)  Supplementary data 4
Genes (16): FANCE, FDX1, FOLR2, FPR3, HK3, HMGCL, HS3ST2, LAIR1, LILRB4, MDH1, MSR1, MYH11, NCKAP1L, NDUFS8, SLC6A7, TGOLN2

Column: 41467_2023_38093_MOESM8_ESM.xlsx-xCell-Unnamed_24
Caption: at gene and protein levels, including macrophages, T cells, and B cells (Supplementary Fig. **4**)  Supplementary data 4
Genes (16): FDX1, FPR3, FTL, HEXA, HMGCL, HTT, ITGAX, LAMP1, MYO7A, NUBP1, P2RX7, PDCD6IP, PRDX1, SDS, SLC6A12, VSIG4

Column: 41467_2023_38093_MOESM8_ESM.xlsx-xCell-Unnamed_25
Caption: at gene and protein levels, including macrophages, T cells, and B cells (Supplementary Fig. **4**)  Supplementary data 4
Genes (14): CERT1, FKBP15, FPR2, FTL, GP1BA, HEXA, HEXB, ITGAX, KIFC3, LILRB4, MAPK13, NDUFB3, P2RX7, SNAPC2

Column: 41467_2023_38093_MOESM8_ESM.xlsx-xCell-Unnamed_26
Caption: at gene and protein levels, including macrophages, T cells, and B cells (Supplementary Fig. **4**)  Supplementary data 4
Genes (15): CCL1, CYFIP1, FPR3, GLB1, GPD1, HK3, HPS1, NCAPH, NDUFS6, PRDX1, PSMD10, RAC1, SNX1, TNPO1, VSIG4

Column: 41467_2023_38093_MOESM8_ESM.xlsx-xCell-Unnamed_27
Caption: at gene and protein levels, including macrophages, T cells, and B cells (Supplementary Fig. **4**)  Supplementary data 4
Genes (16): CCL7, CCL8, CLEC5A, FKBP15, GPD1, HEXA, HEXB, IFNAR1, IL10, ITGAX, LAIR1, P2RX7, PLEKHM2, PTPN12, RAB3IL1, TAF10

Column: 41467_2023_38093_MOESM8_ESM.xlsx-xCell-Unnamed_28
Caption: at gene and protein levels, including macrophages, T cells, and B cells (Supplementary Fig. **4**)  Supplementary data 4
Genes (14): ADAMDEC1, CCL22, CLEC5A, FKBP15, HEXB, IL10, IL12B, ITGAX, KCNJ1, LAMP1, MAPK13, PEX19, RNH1, UCP3

Column: 41467_2023_38093_MOESM8_ESM.xlsx-xCell-Unnamed_29
Caption: at gene and protein levels, including macrophages, T cells, and B cells (Supplementary Fig. **4**)  Supplementary data 4
Genes (14): ADAMDEC1, ATP6V1H, CCL8, ITGAE, KCNJ1, KCNJ5, LAMP1, MGST3, MRPL12, RAB1A, SLC1A2, SMG5, STX4, UGP2

Column: 41467_2023_38093_MOESM8_ESM.xlsx-xCell-Unnamed_30
Caption: at gene and protein levels, including macrophages, T cells, and B cells (Supplementary Fig. **4**)  Supplementary data 4
Genes (13): ATP6V1H, CCL1, CCL22, ELOC, KCNJ5, LAIR1, M6PR, MSR1, RALA, SLC39A1, SLC66A1, SLC6A12, USF2

Column: 41467_2023_38093_MOESM8_ESM.xlsx-xCell-Unnamed_31
Caption: at gene and protein levels, including macrophages, T cells, and B cells (Supplementary Fig. **4**)  Supplementary data 4
Genes (15): CCL7, COMMD9, CXCL9, KIFC3, LAMP1, MMP19, NARS1, NDUFA8, RENBP, SLAMF8, SLC11A1, SNX2, STX18, TYROBP, XPNPEP2

Column: 41467_2023_38093_MOESM8_ESM.xlsx-xCell-Unnamed_32
Caption: at gene and protein levels, including macrophages, T cells, and B cells (Supplementary Fig. **4**)  Supplementary data 4
Genes (15): AKR7A2, CCL7, CCL8, ELOC, HAMP, LAMP1, MMP19, MS4A4A, MSR1, NDUFA8, NDUFS8, NUBP1, SLC66A1, STX4, VAMP8

Column: 41467_2023_38093_MOESM8_ESM.xlsx-xCell-Unnamed_33
Caption: at gene and protein levels, including macrophages, T cells, and B cells (Supplementary Fig. **4**)  Supplementary data 4
Genes (16): CCL24, DNASE2B, MARCO, MMP19, MSR1, MTHFR, MYO9B, NARS1, NDUFB3, NDUFB6, NUMB, PRDX1, SDHB, SNX3, STX18, TYROBP

Column: 41467_2023_38093_MOESM8_ESM.xlsx-xCell-Unnamed_34
Caption: at gene and protein levels, including macrophages, T cells, and B cells (Supplementary Fig. **4**)  Supplementary data 4
Genes (15): CD84, MAPK13, MARCO, MSR1, MT2A, MYOZ1, NDUFS2, NDUFS3, NDUFS8, P2RX7, SLC66A1, SRC, STX4, TNFSF14, UQCRC2

Column: 41467_2023_38093_MOESM8_ESM.xlsx-xCell-Unnamed_35
Caption: at gene and protein levels, including macrophages, T cells, and B cells (Supplementary Fig. **4**)  Supplementary data 4
Genes (17): ATP6V0E1, CD164, ELOC, LONRF3, MAPK13, MT2A, MYBPH, NDUFS6, NFS1, P2RX7, PRDX1, PSMD10, SDCBP, SLC30A5, TMEM70, VAMP8, VIM

Column: 41467_2023_38093_MOESM8_ESM.xlsx-xCell-Unnamed_36
Caption: at gene and protein levels, including macrophages, T cells, and B cells (Supplementary Fig. **4**)  Supplementary data 4
Genes (16): ATP6V1F, CD84, GSTO1, LONRF3, MARCO, MLX, MYBPH, P2RX7, PDCL, PEX14, PTPN12, PTPRA, RRP1, SLC38A7, SLC49A3, SNX1

Column: 41467_2023_38093_MOESM8_ESM.xlsx-xCell-Unnamed_37
Caption: at gene and protein levels, including macrophages, T cells, and B cells (Supplementary Fig. **4**)  Supplementary data 4
Genes (13): CD163, MAPK13, MARCO, MYO7A, PCMT1, PEX19, RABGGTA, SLC49A3, SNX2, SNX3, TRAF3, VPS53, WASHC5

Column: 41467_2023_38093_MOESM8_ESM.xlsx-xCell-Unnamed_38
Caption: at gene and protein levels, including macrophages, T cells, and B cells (Supplementary Fig. **4**)  Supplementary data 4
Genes (16): CD84, CIAO1, CIRSR, HAMP, HS3ST2, LDHAL6B, MAPK13, NSMAF, P2RX7, PSMD10, PTGIR, QDPR, S100A11, S1PR2, SLC1A2, STX4

Column: 41467_2023_38093_MOESM8_ESM.xlsx-xCell-Unnamed_39
Caption: at gene and protein levels, including macrophages, T cells, and B cells (Supplementary Fig. **4**)  Supplementary data 4
Genes (15): AGPS, AP1M2, ARHGEF11, ATP6V0E1, BCAP31, CCL1, LONRF3, LY86, MARCO, PRDX1, PSME1, PTPN12, PTPRA, RAB1A, SLC6A12

Column: 41467_2023_38093_MOESM8_ESM.xlsx-xCell-Unnamed_40
Caption: at gene and protein levels, including macrophages, T cells, and B cells (Supplementary Fig. **4**)  Supplementary data 4
Genes (14): ACTR3, ARHGEF11, BCAP31, CCL7, CDS2, CEPT1, ITGB1BP1, MARCO, PEX19, RAB3IL1, RALA, RB1, RELA, STX4

Column: 41467_2023_38093_MOESM8_ESM.xlsx-xCell-Unnamed_41
Caption: at gene and protein levels, including macrophages, T cells, and B cells (Supplementary Fig. **4**)  Supplementary data 4
Genes (12): ATP6AP2, ATP6V1F, BAIAP2, CCL7, CCL8, ELOC, HS3ST2, LILRB1, MRPL12, PABPC4, QDPR, RENBP

Column: 41467_2023_38093_MOESM8_ESM.xlsx-xCell-Unnamed_42
Caption: at gene and protein levels, including macrophages, T cells, and B cells (Supplementary Fig. **4**)  Supplementary data 4
Genes (14): AFG3L2, ARPC4, ATP6V0D1, CCL1, CCL18, CCL22, CCL8, CD163, CLIP1, GSTO1, NUMB, RAB1A, SDS, SLC9A6

Column: 41467_2023_38093_MOESM8_ESM.xlsx-xCell-Unnamed_43
Caption: at gene and protein levels, including macrophages, T cells, and B cells (Supplementary Fig. **4**)  Supplementary data 4
Genes (12): ATP6AP2, BCAP31, CCL19, CCL7, CD164, COX5A, LILRB4, PICK1, RAB5C, SDHD, SDS, VTI1B

Column: 41467_2023_38093_MOESM8_ESM.xlsx-xCell-Unnamed_44
Caption: at gene and protein levels, including macrophages, T cells, and B cells (Supplementary Fig. **4**)  Supplementary data 4
Genes (13): ARFGEF2, ARHGEF11, BAIAP2, CCL22, CCL8, CD84, CIAO1, IGSF6, LILRB4, RALA, SDHB, SUMO3, VSIG4

Column: 41467_2023_38093_MOESM8_ESM.xlsx-xCell-Unnamed_45
Caption: at gene and protein levels, including macrophages, T cells, and B cells (Supplementary Fig. **4**)  Supplementary data 4
Genes (13): CCL18, CCL24, EMILIN1, FKBP15, HS3ST2, HSPH1, LONP1, LY86, PRDX3, RENBP, SNX2, SRC, TMEM147

Column: 41467_2023_38093_MOESM8_ESM.xlsx-xCell-Unnamed_46
Caption: at gene and protein levels, including macrophages, T cells, and B cells (Supplementary Fig. **4**)  Supplementary data 4
Genes (13): ARHGEF11, CCL19, CLIP1, CPNE6, ELOC, ERP29, LILRA2, NCAPH, PDCD6IP, SLC1A2, STX4, VSIG4, VTI1B

Column: 41467_2023_38093_MOESM8_ESM.xlsx-xCell-Unnamed_47
Caption: at gene and protein levels, including macrophages, T cells, and B cells (Supplementary Fig. **4**)  Supplementary data 4
Genes (13): CCL24, CCL7, CIRSR, CLEC5A, EFR3A, ELOC, HS3ST2, HSPB7, LILRB4, LILRB5, SCAMP2, SLC6A12, TYROBP

Column: 41467_2023_38093_MOESM8_ESM.xlsx-xCell-Unnamed_48
Caption: at gene and protein levels, including macrophages, T cells, and B cells (Supplementary Fig. **4**)  Supplementary data 4
Genes (14): ADAMDEC1, CCL18, CERT1, COQ2, EMILIN1, FKBP15, MLX, SCAMP2, SDS, SLC11A1, SLC6A12, TFRC, TTLL4, UQCRC2

Column: 41467_2023_38093_MOESM8_ESM.xlsx-xCell-Unnamed_49
Caption: at gene and protein levels, including macrophages, T cells, and B cells (Supplementary Fig. **4**)  Supplementary data 4
Genes (14): ADAMDEC1, AGPS, ARHGEF11, ARPC4, ATP6V1H, HSPH1, LILRB4, NCAPH, SDHB, SIGLEC1, SPR, TRAF3, VAMP8, VSIG4

Column: 41467_2023_38093_MOESM8_ESM.xlsx-xCell-Unnamed_50
Caption: at gene and protein levels, including macrophages, T cells, and B cells (Supplementary Fig. **4**)  Supplementary data 4
Genes (11): ATP6AP2, BCAP31, EFR3A, HDHD5, MARCO, OS9, SLC66A1, SRC, UQCRC2, VSIG4, ZCCHC4

Column: 41467_2023_38093_MOESM8_ESM.xlsx-xCell-Unnamed_51
Caption: at gene and protein levels, including macrophages, T cells, and B cells (Supplementary Fig. **4**)  Supplementary data 4
Genes (13): ATP6AP2, CCDC88A, CLEC5A, ERP29, FKBP15, RRP1, SDS, SNX3, STX4, TIE1, TMED5, USF2, WSB2

Column: 41467_2023_38093_MOESM8_ESM.xlsx-xCell-Unnamed_52
Caption: at gene and protein levels, including macrophages, T cells, and B cells (Supplementary Fig. **4**)  Supplementary data 4
Genes (12): CD84, ELOC, LILRB4, MARCO, MYO15A, NPTN, NSMAF, PCDHB11, SLAMF8, TGOLN2, UQCR11, ZZZ3

Column: 41467_2023_38093_MOESM8_ESM.xlsx-xCell-Unnamed_53
Caption: at gene and protein levels, including macrophages, T cells, and B cells (Supplementary Fig. **4**)  Supplementary data 4
Genes (14): AGPS, ATP2C1, ATP6V0E1, DNASE2B, HYAL2, LILRB5, MLX, NAGPA, PKD2L1, SDS, SIGLEC7, SLAMF8, USP14, VSIG4

Column: 41467_2023_38093_MOESM8_ESM.xlsx-xCell-Unnamed_54
Caption: at gene and protein levels, including macrophages, T cells, and B cells (Supplementary Fig. **4**)  Supplementary data 4
Genes (12): CD163, CLPB, GABARAP, HAMP, ITGB1BP1, LILRB4, MARCO, S1PR2, SDS, SIGLEC9, TRAF3, ZNF219

Column: 41467_2023_38093_MOESM8_ESM.xlsx-xCell-Unnamed_55
Caption: at gene and protein levels, including macrophages, T cells, and B cells (Supplementary Fig. **4**)  Supplementary data 4
Genes (13): ADAMDEC1, ATP6V1F, CD163, DNASE2B, LILRB4, LONP1, MS4A4A, NSMAF, S1PR2, SLC49A3, SNX4, TFEC, VSIG4

Column: 41467_2023_38093_MOESM8_ESM.xlsx-xCell-Unnamed_56
Caption: at gene and protein levels, including macrophages, T cells, and B cells (Supplementary Fig. **4**)  Supplementary data 4
Genes (13): ADCK2, AGPS, ANGPT4, ATP6V1F, CNIH4, FKBP15, IGSF6, LONP1, MYOZ1, ORMDL2, TRIP4, VSIG4, WDFY3

Column: 41467_2023_38093_MOESM8_ESM.xlsx-xCell-Unnamed_57
Caption: at gene and protein levels, including macrophages, T cells, and B cells (Supplementary Fig. **4**)  Supplementary data 4
Genes (12): AP1M2, ATP6V1D, CD163, CLEC5A, COMMD9, GLRX2, GSTO1, LILRB1, LONRF3, MARCO, STAB1, TBC1D9B

Column: 41467_2023_38093_MOESM8_ESM.xlsx-xCell-Unnamed_58
Caption: at gene and protein levels, including macrophages, T cells, and B cells (Supplementary Fig. **4**)  Supplementary data 4
Genes (13): CD300C, CIAO1, COX5A, DERA, FKBP15, IGSF6, IL17RA, PDCD6IP, SLC49A3, SNX4, SPG21, TREM2, ZC3H3

Column: 41467_2023_38093_MOESM8_ESM.xlsx-xCell-Unnamed_59
Caption: at gene and protein levels, including macrophages, T cells, and B cells (Supplementary Fig. **4**)  Supplementary data 4
Genes (12): ADAMDEC1, ATP6V1F, BCAP31, CIAO1, CYFIP1, DNAJC13, KCTD5, LILRB1, MS4A4A, NDUFAF1, SDS, WTAP

Column: 41467_2023_38093_MOESM8_ESM.xlsx-xCell-Unnamed_60
Caption: at gene and protein levels, including macrophages, T cells, and B cells (Supplementary Fig. **4**)  Supplementary data 4
Genes (12): ARHGEF11, CLEC5A, LILRB4, LONP1, LY86, NRBP1, PLEKHM2, SDS, SLC66A1, STAM2, UBE2D4, ZDHHC3

Column: 41467_2023_38093_MOESM8_ESM.xlsx-xCell-Unnamed_61
Caption: at gene and protein levels, including macrophages, T cells, and B cells (Supplementary Fig. **4**)  Supplementary data 4
Genes (12): ABI1, AGGF1, ARHGEF11, EMILIN1, FKBP15, GSTO1, IGSF6, LILRB4, SH3GLB1, TNFRSF12A, TRAPPC2L, ZZZ3

Column: 41467_2023_38093_MOESM8_ESM.xlsx-xCell-Unnamed_62
Caption: at gene and protein levels, including macrophages, T cells, and B cells (Supplementary Fig. **4**)  Supplementary data 4
Genes (12): ATP6V1H, BAG3, EMILIN1, HS3ST2, MFN1, MS4A4A, SCAMP2, SIGLEC7, SMG5, TREM2, VSIG4, ZMPSTE24

Column: 41467_2023_38093_MOESM8_ESM.xlsx-xCell-Unnamed_63
Caption: at gene and protein levels, including macrophages, T cells, and B cells (Supplementary Fig. **4**)  Supplementary data 4
Genes (12): ACTR2, ATP6V1D, CEPT1, CIRSR, IARS2, PHLDB1, SCAMP2, SIGLEC9, STX18, TMEM70, UNC50, VSIG4

Column: 41467_2023_38093_MOESM8_ESM.xlsx-xCell-Unnamed_64
Caption: at gene and protein levels, including macrophages, T cells, and B cells (Supplementary Fig. **4**)  Supplementary data 4
Genes (12): ADAMDEC1, ARL8B, ARPC4, ATP6V1H, BCAP31, CCDC88A, FEZ2, GGA1, NCAPH, SLC66A1, TFEC, TMEM147

Column: 41467_2023_38093_MOESM8_ESM.xlsx-xCell-Unnamed_65
Caption: at gene and protein levels, including macrophages, T cells, and B cells (Supplementary Fig. **4**)  Supplementary data 4
Genes (12): ATP6AP2, CLEC4E, KCNK13, NUDT9, ORMDL2, PDCD6IP, PHLDB1, SNX5, TMEM126B, TMEM33, VTI1B, ZMPSTE24

Column: 41467_2023_38093_MOESM8_ESM.xlsx-xCell-Unnamed_66
Caption: at gene and protein levels, including macrophages, T cells, and B cells (Supplementary Fig. **4**)  Supplementary data 4
Genes (12): BAIAP2, BCKDK, COMMD9, CYFIP1, MYOF, SLAMF8, SLC38A7, SLC39A1, SNUPN, TGOLN2, TMEM33, TMEM9B

Column: 41467_2023_38093_MOESM8_ESM.xlsx-xCell-Unnamed_67
Caption: at gene and protein levels, including macrophages, T cells, and B cells (Supplementary Fig. **4**)  Supplementary data 4
Genes (11): ADAMDEC1, BCAP31, EXOC5, FERRY3, FKBP15, HSPB7, POGK, PRDX3, SPG21, SPIN1, VPS53

Column: 41467_2023_38093_MOESM8_ESM.xlsx-xCell-Unnamed_68
Caption: at gene and protein levels, including macrophages, T cells, and B cells (Supplementary Fig. **4**)  Supplementary data 4
Genes (12): ADAMDEC1, CCDC88A, COMMD9, ERP29, HAMP, LILRB4, MS4A4A, MYOZ1, NCAPH, RTN4, STAM2, STIP1

Column: 41467_2023_38093_MOESM8_ESM.xlsx-xCell-Unnamed_69
Caption: at gene and protein levels, including macrophages, T cells, and B cells (Supplementary Fig. **4**)  Supplementary data 4
Genes (11): GLRX2, GUF1, HAMP, IGSF6, IPPK, MYOF, SLAMF8, SLC25A24, TMEM115, UBE2D4, UQCR11

Column: 41467_2023_38093_MOESM8_ESM.xlsx-xCell-Unnamed_70
Caption: at gene and protein levels, including macrophages, T cells, and B cells (Supplementary Fig. **4**)  Supplementary data 4
Genes (12): CARD14, DNASE2B, EMILIN1, HAMP, HSPB7, LILRB5, MS4A4A, SDS, SPG21, TREM2, YIF1B, ZMPSTE24

Column: 41467_2023_38093_MOESM8_ESM.xlsx-xCell-Unnamed_71
Caption: at gene and protein levels, including macrophages, T cells, and B cells (Supplementary Fig. **4**)  Supplementary data 4
Genes (11): ADAMDEC1, ALG9, ATP6V1H, DNASE2B, ELOVL1, KCTD5, LILRB4, MS4A4A, SDS, TMEM147, VSIG4

Column: 41467_2023_38093_MOESM8_ESM.xlsx-xCell-Unnamed_72
Caption: at gene and protein levels, including macrophages, T cells, and B cells (Supplementary Fig. **4**)  Supplementary data 4
Genes (11): ANKFY1, EFR3A, GLRX2, LILRB4, MRM1, MYOZ1, OGFR, SLC30A5, TMEM70, TREM2, VTI1B

Column: 41467_2023_38093_MOESM8_ESM.xlsx-xCell-Unnamed_73
Caption: at gene and protein levels, including macrophages, T cells, and B cells (Supplementary Fig. **4**)  Supplementary data 4
Genes (11): ARL8B, BTBD1, DHX57, FKBP15, MAPKAP1, MTMR14, NDUFAF1, TFEC, TGOLN2, TMEM70, VSIG4

Column: 41467_2023_38093_MOESM8_ESM.xlsx-xCell-Unnamed_74
Caption: at gene and protein levels, including macrophages, T cells, and B cells (Supplementary Fig. **4**)  Supplementary data 4
Genes (11): CLEC5A, FKBP15, LONRF3, NOP10, SLC25A46, SLC30A5, SPG21, SPIN1, STAB1, STX18, TMEM33

Column: 41467_2023_38093_MOESM8_ESM.xlsx-xCell-Unnamed_75
Caption: at gene and protein levels, including macrophages, T cells, and B cells (Supplementary Fig. **4**)  Supplementary data 4
Genes (11): DNAJC13, FKBP15, KCNK13, LILRB4, MS4A4A, MUL1, NPTN, OSBPL11, RIN2, SLC49A3, WDR11

Column: 41467_2023_38093_MOESM8_ESM.xlsx-xCell-Unnamed_76
Caption: at gene and protein levels, including macrophages, T cells, and B cells (Supplementary Fig. **4**)  Supplementary data 4
Genes (11): ATP2C1, ATP6V1D, CCDC85C, DNAJC13, EMILIN1, G6PC3, SLAMF8, SLC66A1, SPRING1, TDRD7, TMEM126B

Column: 41467_2023_38093_MOESM8_ESM.xlsx-xCell-Unnamed_77
Caption: at gene and protein levels, including macrophages, T cells, and B cells (Supplementary Fig. **4**)  Supplementary data 4
Genes (10): ATP6V1H, CLEC5A, HAMP, LONRF3, SLAMF8, STX12, TBC1D16, TMEM70, TRAPPC3, VSIG4

Column: 41467_2023_38093_MOESM8_ESM.xlsx-xCell-Unnamed_78
Caption: at gene and protein levels, including macrophages, T cells, and B cells (Supplementary Fig. **4**)  Supplementary data 4
Genes (9): ACSM5, DNASE2B, EFR3A, FERRY3, IL17RA, SIGLEC9, SLC49A3, TREM2, ZZZ3

Column: 41467_2023_38093_MOESM8_ESM.xlsx-xCell-Unnamed_79
Caption: at gene and protein levels, including macrophages, T cells, and B cells (Supplementary Fig. **4**)  Supplementary data 4
Genes (10): ABTB2, ADAMDEC1, AGGF1, FKBP15, HAMP, LDHAL6B, MYOZ1, SIGLEC7, SLC66A1, ZDHHC24

Column: 41467_2023_38093_MOESM8_ESM.xlsx-xCell-Unnamed_80
Caption: at gene and protein levels, including macrophages, T cells, and B cells (Supplementary Fig. **4**)  Supplementary data 4
Genes (9): CLEC5A, CNIH4, FAM32A, GUF1, SIGLEC9, SLC38A7, SLC49A3, TMEM70, ZDHHC24

Column: 41467_2023_38093_MOESM8_ESM.xlsx-xCell-Unnamed_81
Caption: at gene and protein levels, including macrophages, T cells, and B cells (Supplementary Fig. **4**)  Supplementary data 4
Genes (8): ADAMDEC1, ADO, IBTK, MS4A6A, PLEKHB2, SIGLEC7, SLC25A24, VPS53

Column: 41467_2023_38093_MOESM8_ESM.xlsx-xCell-Unnamed_82
Caption: at gene and protein levels, including macrophages, T cells, and B cells (Supplementary Fig. **4**)  Supplementary data 4
Genes (8): ADCK2, GLRX2, MRPL40, NOP10, NPTN, ORMDL2, SIGLEC9, TMEM33

Column: 41467_2023_38093_MOESM8_ESM.xlsx-xCell-Unnamed_83
Caption: at gene and protein levels, including macrophages, T cells, and B cells (Supplementary Fig. **4**)  Supplementary data 4
Genes (8): ADAMDEC1, ATP2C1, COMMD9, DERA, IARS2, PPCS, SLAMF8, TBC1D16

Column: 41467_2023_38093_MOESM8_ESM.xlsx-xCell-Unnamed_84
Caption: at gene and protein levels, including macrophages, T cells, and B cells (Supplementary Fig. **4**)  Supplementary data 4
Genes (7): CCDC88A, HAMP, HDHD5, NDUFAF1, PMFBP1, SIGLEC9, UQCR10

Column: 41467_2023_38093_MOESM8_ESM.xlsx-xCell-Unnamed_85
Caption: at gene and protein levels, including macrophages, T cells, and B cells (Supplementary Fig. **4**)  Supplementary data 4
Genes (7): ADAMDEC1, DNASE2B, SLC25A24, SPG21, VPS35, YIF1B, ZDHHC3

Column: 41467_2023_38093_MOESM8_ESM.xlsx-xCell-Unnamed_86
Caption: at gene and protein levels, including macrophages, T cells, and B cells (Supplementary Fig. **4**)  Supplementary data 4
Genes (7): ADCK2, CNIH4, MS4A4A, MYOZ1, NRBP1, TMEM184C, TNFRSF12A

Column: 41467_2023_38093_MOESM8_ESM.xlsx-xCell-Unnamed_87
Caption: at gene and protein levels, including macrophages, T cells, and B cells (Supplementary Fig. **4**)  Supplementary data 4
Genes (5): EXOC1, GLRX2, LONRF3, MS4A4A, UBE2D4

Column: 41467_2023_38093_MOESM8_ESM.xlsx-xCell-Unnamed_88
Caption: at gene and protein levels, including macrophages, T cells, and B cells (Supplementary Fig. **4**)  Supplementary data 4
Genes (6): ATP6V1D, CLPB, DERA, SLAMF8, TRAPPC2L, TREM2

Column: 41467_2023_38093_MOESM8_ESM.xlsx-xCell-Unnamed_89
Caption: at gene and protein levels, including macrophages, T cells, and B cells (Supplementary Fig. **4**)  Supplementary data 4
Genes (6): ATP6V1H, NDUFAF1, OTUD4, SLC49A3, TREM2, VPS35L

Column: 41467_2023_38093_MOESM8_ESM.xlsx-xCell-Unnamed_90
Caption: at gene and protein levels, including macrophages, T cells, and B cells (Supplementary Fig. **4**)  Supplementary data 4
Genes (6): ADCK2, BTBD1, HSD17B12, KCTD5, POGK, SLC66A1

Column: 41467_2023_38093_MOESM8_ESM.xlsx-xCell-Unnamed_91
Caption: at gene and protein levels, including macrophages, T cells, and B cells (Supplementary Fig. **4**)  Supplementary data 4
Genes (5): HAMP, HAUS2, NUDT9, SLC66A1, ZDHHC3

Column: 41467_2023_38093_MOESM8_ESM.xlsx-xCell-Unnamed_92
Caption: at gene and protein levels, including macrophages, T cells, and B cells (Supplementary Fig. **4**)  Supplementary data 4
Genes (5): ARL8B, COMMD8, DNASE2B, TMEM33, TNFRSF12A

Column: 41467_2023_38093_MOESM8_ESM.xlsx-xCell-Unnamed_93
Caption: at gene and protein levels, including macrophages, T cells, and B cells (Supplementary Fig. **4**)  Supplementary data 4
Genes (5): MS4A4A, MTMR14, NECAP2, TMEM127, TMEM70

Column: 41467_2023_38093_MOESM8_ESM.xlsx-xCell-Unnamed_94
Caption: at gene and protein levels, including macrophages, T cells, and B cells (Supplementary Fig. **4**)  Supplementary data 4
Genes (5): ACTR10, ARL8B, ATP6V1D, GORASP1, WDR11

Column: 41467_2023_38093_MOESM8_ESM.xlsx-xCell-Unnamed_95
Caption: at gene and protein levels, including macrophages, T cells, and B cells (Supplementary Fig. **4**)  Supplementary data 4
Genes (5): ARMH3, ATP6V1H, KCMF1, SLC38A7, ZC3H15

Column: 41467_2023_38093_MOESM8_ESM.xlsx-xCell-Unnamed_96
Caption: at gene and protein levels, including macrophages, T cells, and B cells (Supplementary Fig. **4**)  Supplementary data 4
Genes (5): CCDC47, LONRF3, NOP10, TMBIM4, TULP4

Column: 41467_2023_38093_MOESM8_ESM.xlsx-xCell-Unnamed_97
Caption: at gene and protein levels, including macrophages, T cells, and B cells (Supplementary Fig. **4**)  Supplementary data 4
Genes (5): FERRY3, STYXL1, UBXN6, UTP3, WDR11
